Gene lists read by software from the paper's tables and supplementary files (Rummagene). Names were converted to human gene symbols, whatever the organism studied; row order is not kept.

Genes (6): RPS13, RPS15, RPS16, RPS17, RPS18, RPS5
Column: jp3c04293_si_001.pdf-12-Unnamed_1

Paper: PMC10659029
